Paper: PMC10840466
Gene lists read by software from the paper's tables and supplementary files (Rummagene). Names were converted to human gene symbols, whatever the organism studied; row order is not kept.

Column: jmb-34-1-85.nxml-Table_1-Gene
Genes (5): BCL2 BDNF GAPDH HMOX1 NFE2L2
